Paper: PMC9682243
Gene lists read by software from the paper's tables and supplementary files (Rummagene). Names were converted to human gene symbols, whatever the organism studied; row order is not kept.

Column: fpsyg-13-999469.nxml--Unnamed_0
Caption: As shown in **Table 2**  Factor loadings and reliability of the questionnaire itemsI1I2I3I4I5I6I7I8I9C1C2C3C4C9C10C11C12C21C22C23C24F1F2F3F4F5F6F7F8F9F10
Genes (17): ATP5PF, BRI3, C12orf57, C2, C3, C4A, C9, F10, F2, F3, F5, F7, F8, F9, NUCLEOLIN, OR6A2, TBL1XR1
